Paper: PMC11061390
Source: Rummagene, which extracts columns of genes from supplementary tables. Genes are given as human symbols even where the study used another organism, and not in the table's order.

Column: fgene-15-1377130.nxml-TABLE_5-BTA_a
Genes (10): H2BK1 TMUB1 GBX1 AGAP3 IL33 TPD52L3 DRC11L SMARCD3 ASB10 ABCF2

Column: fgene-15-1377130.nxml-TABLE_7-BTA_a
Genes (11): ACOX3 VPREB1 PPM1F SORCS2 RSPH14 MAPK1 HTRA3 SH3TC1 GNAZ AFAP1 TOP3B
